Paper: PMC6090849
Source: Rummagene, which extracts columns of genes from supplementary tables. Genes are given as human symbols even where the study used another organism, and not in the table's order.

Column: 12864_2018_4962_MOESM1_ESM.xlsx-Sheet1-Unnamed_2
Caption: After a statistical analysis with edgeR using a data set of 9**1**  Table S1. Significant differentially expressed genes (DEG), up regulated (logFC> 1) and down regulated (logFC<− 1) in OMWW group. Information contained in the table are significant Gene ID, GalgalEnsembl gene id (e.g. data ENSGALG00000041621); Transcript ID, GalgalEnsembl transcript id (e.g. data ENSGALT00000059872); Gene name, associated name of genes (e.g. LY6E); Gene description, description of gene name (e.g. Lymphocyte Antigen 6 Family Member); logFC, log Fold Change (e.g. 4,44E + 00); logCPM, log2 counts-per-million (e.g. 8,92E + 00); PValue, p-value evaluated in multiple testing (e.g. 3,96E-08); q-value, adjusted p-value (e.g. 2,41E-05). (XLSX 91 kb)
Genes (215): AACS, AADACL2, ABCB5, ABCD2, ABHD2, ABHD3, AGMO, AGR2, AGRN, AKAP19, ALDH9A1, AMPD3, ANKRD9, ANO6, ANXA4, AP3S2, AQP7, ARHGAP42, ART1, ASPM, ATP5F1C, ATP8B3, BASP1, BATF3, BBOX1, BRCA1, C1R, CCDC66, CD99, CD99L2, CDC45, CENPA, CENPE, CENPW, CHDH, CHPT1, CIDEA, CLDN2, CLK3, CMPK2, CNKSR3, COMMD8, CPD, CTTNBP2, CYP51A1, CYRIA, CYYR1, DAPP1, DEPDC1, DHCR24, DHX58, DNM1, DNMT3B, DOCK5, DPYSL2, DRAM1, EEPD1, EIF2AK2, ENKUR, ENPP7, EPSTI1, ETFA, ETV5, EXO1, FABP3, FAM149A, FAM3D, FAR2, FDFT1, FDPS, FLVCR1, FNDC5, FOXG1, FOXP4, GALC, GAN, GDPD1, GFPT1, GMPR, GNG11, GPAM, GPR157, HADHA, HAP1, HAUS8, HELB, HMGCS1, HNRNPDL, HPCAL1, HTRA1, IFI27L2, IFI6, IFIH1, IGSF6, IKBKE, INSIG1, INSR, INTU, IRF9, IRS4, ITGB6, ITPK1, KAZN, KDELR3, KL, KLF2, KLHL10, KLHL14, KPNA2, KRT23, LAMB2, LAMC1, LARP7, LIMK2, LPP, LY6E, MAP2, MGAT5, MINDY3, MITD1, MLH1, MLNR, MMP1, MOV10, MPP3, MSH4, MSMO1, MSTO1, MT-ATP8, MX1, MYO7B, NDC80, NEK2, NGEF, NOS2, NPM1, NREP, NSDHL, NUSAP1, OASL, ORC1, OSR2, PAQR8, PCDH1, PCSK5, PDCD6, PDE9A, PEX11A, PGAP6, PIGA, PLD1, PLEKHA6, PLK1, POF1B, POLQ, PROSER2, PTGFRN, PXDC1, RBM43, RBP1, RDH10, RETREG1, RETSAT, RFX5, RHOBTB1, RNASEH2B, RPL21, RPL26L1, RPL9, RPS23, RSAD2, RUBCNL, SACK1B, SAMD12, SAMD9L, SC5D, SETX, SGO1, SH3PXD2A, SLC20A1, SLC22A15, SLC22A23, SLC26A1, SLC26A2, SLC27A4, SLC44A1, SLC5A6, SLC7A4, SLC9A3, SMC2, SMCHD1, SMOX, SMPD3, SOCS1, SORD, SQLE, STARD3NL, STING1, STOML1, STON2, SUSD2, TAF1D, TAGLN2, TCF7L2, TGM4, TLR3, TMEM131L, TMEM171, TMEM41A, UBE2C, USP18, USP25, VNN1, XPNPEP2, ZZEF1
